Paper: PMC2194718
Source: Rummagene, which extracts columns of genes from supplementary tables. Genes are given as human symbols even where the study used another organism, and not in the table's order.

Column: 1471-2407-7-206.nxml--Unnamed_0
Genes (6): EPHX4 NAT2 EPHX1 GSTM1 SULT1A1 GSTT1
